Paper: PMC8645761
Source: Rummagene, which extracts columns of genes from supplementary tables. Genes are given as human symbols even where the study used another organism, and not in the table's order.

Column: CAS-112-4853-s001.docx-0-Genes
Caption: The specific PCR primer pairs used for each studied gene are shown in Table **S1**  Supplementary Material  Click here for additional data file
Genes (20): CCL11, CCL2, CCL5, CXCL10, CXCL11, CXCL9, FGF1, FGF2, GZMB, IFNG, IL6, PDGFA, PDGFB, PDGFC, PF4, RPS29, TGFB1, THBS2, TNF, VEGFA
